Paper: PMC7442652 (part 1 of 14)
Gene lists read by software from the paper's tables and supplementary files (Rummagene). Names were converted to human gene symbols, whatever the organism studied; row order is not kept.

Column: 41467_2020_17876_MOESM6_ESM.xlsx-Data_3-Unnamed_9
Caption: We sequenced the transcriptomic profiles of 10,706 nuclei and 594**3**  Supplementary Data 3
Genes (80): SLC25A18, ATP1A2, BTG2, SAT1, HS3ST4, GINS3, BCAS2, GPX1, SLC8A1, LPCAT2, IRAG1, JUN, ARL15, DUSP1, KALRN, HLA-DRA, A2M, MCF2L2, FOS, CSF3R, ARHGAP15, DSCAM, MAML3, KCNQ3, SRGAP2, B2M, SREBF2, MEF2A, SLC1A2, ADAM28, RGS1, RASGEF1C, TPD52L1, LRP4, ALDH1A1, ATP8B4, SPDYE3, COL5A3, RAPGEF1, OLR1, STK4, APBB1IP, ST6GALNAC3, TMSB4X, HPSE2, MEF2C, DNAJB1, SLC25A26, ITPRID1, ST6GAL1, TBXAS1, JUNB, TSHZ2, SLC35D4, CSF2RA, HDAC9, SYNDIG1, DOCK8, RGS2, LPAR6, VAV3, LPIN1, HERPUD1, SAMSN1, MYBPC1, KHDRBS3, KLF6, SRGAP2C, HSPD1, HLA-B, MAK, CD74, CPAMD8, CYRIB, ARHGAP24, DLC1, INPP5D, HSP90AA1, SRGAP2B, HSPH1

Column: 41467_2020_17876_MOESM6_ESM.xlsx-Data_3-Unnamed_17
Caption: We sequenced the transcriptomic profiles of 10,706 nuclei and 594**3**  Supplementary Data 3
Genes (144): SGCD, ELAVL2, SOX6, HTR2C, GABRA1, PIP5K1B, CDH18, TAFA1, DIRAS3, SAMD5, SYT1, EHBP1, CHRM3, MAST4, MACROD2, SYN3, HYCC1, ERC2, CNTN4, DAPL1, KIAA1217, ARHGEF28, NDST3, RYR2, PTBP2, TIMP3, CHRM2, CPNE4, SCN1A, OXR1, KCNH7, RBFOX1, NXPH1, LPGAT1, KCNJ6, NPNT, GAD1, CSMD1, EPHB1, SNCA, MCC, GBE1, MYRIP, SPCS3, FRMD4B, SLITRK5, PRKG1, KCNQ5, OSBPL10, PTPRT, CLSTN2, SYN2, QDPR, KCNQ3, KIF26B, ARPP21, ZFHX4, EN1, CUX2, TAFA2, JAKMIP1, TRPC6, NYAP2, ST8SIA6, POU6F2, KCND3, KAZN, TGFBR2, TNIK, GAD2, MAN1A1, RGS6, PSD3, PCDH11X, MAP3K5, ZFHX3, RIMS1, RETREG1, RSPO2, GABRG3, ZFPM2, KCNN3, KCNIP1, GRID2, RGS16, ALDH1A1, SEMA6D, ASIC2, SLC18A2, UNC13C, EMB, TMCC3, MYO16, THSD7B, NTN1, ELAPOR2, TTC6, RET, GALNTL6, PLEKHA5, SDC2, ADGRV1, CA10, PCDH15, GABRB1, NTNG1, TH, GABRB2, ANK1, TMEM255A, PDE4B, ITPR1, LRRC3B, CADPS, SGCZ, TUB, AMMECR1, IL1RAP, CADPS2, PON2, CHRNB3, FUT9, SV2C, SLC2A13, DYNC1I1, UNC5D, RCAN2, KCNJ3, GUCY1A2, ROBO2, CHSY3, BRINP3, ENTREP2, SLC8A1, OPCML, PDE4D, CDK14, PTPN13, KLHL1, PEX5L, GRM7, PBX1, BNC2, SLC44A5

Column: 41467_2020_17876_MOESM6_ESM.xlsx-Data_3-Unnamed_33
Caption: We sequenced the transcriptomic profiles of 10,706 nuclei and 594**3**  Supplementary Data 3
Genes (1221): PDE4B, DNAJB1, LSAMP, GAS2L3, ST8SIA1, MT-ND2, LYPD6B, TENM4, ARHGEF28, ARSJ, PLCB4, ANXA1, ADAMTS12, NDUFA5, HIVEP2, CES4A, RASSF4, MEGF10, CAST, DPY19L1, FUT9, TIMP3, PALM2AKAP2, KCNH5, NUAK1, RIN2, CCSER1, IL1RAPL1, GOLIM4, PLS3, ZNG1E, R3HDM1, CEP126, PCDH11Y, RPS23, P2RY14, RNF152, NPY1R, HS3ST1, GSTO2, PRKD1, PDE8B, CPNE4, TDO2, MAP3K5, PRXL2A, GXYLT2, BEX4, PCLO, CYTH1, ACVR2A, KIAA1217, PICK1, RPLP2, SLC2A13, TMEM163, NPSR1, NFAT5, SFMBT2, HS3ST5, TEAD1, TRPC5OS, RPS27A, SKIC8, STAT4, CLSTN2, MSRB3, UNC13C, EML6, WLS, CAMK2N1, PSME4, LRFN2, DNAJC1, B2M, CARD11, EPHB1, PRRX1, DGKG, TSHZ2, ADD3, DGKI, GPRIN3, RIT2, PTPRZ1, PPP1R12B, CELF4, NTN4, NR3C1, CAMKV, ST3GAL6, TMTC2, NTRK3, LMO7, RXFP1, MAML2, ECHDC2, PRICKLE2, ABCB1, MED10, VPS13D, GALNT16, ROBO2, ASB14, PDE7B, MAPK4, ENTREP2, EIF4A2, RGS12, MAGI3, PLCXD3, RCSD1, ARHGAP12, HSPH1, NEUROD6, ESRRG, KCNMB2, SLC1A2, PITPNM2, GRIK4, FABP7, DLC1, PDGFC, CA4, GNG4, PCSK5, SERPINE2, ST6GAL2, RPL11, SNCG, FRMPD2, STXBP6, NCAM2, SMYD2, SAMD5, FARP1, CALM1, HTR2A, UBE3D, COBLL1, SGCD, ZFHX3, KCNA1, SOHLH1, GNG2, OTOGL, LIN7A, GAREM1, JAKMIP2, DSCAML1, QKI, CACNA2D3, PABPN1, DIP2A, HS3ST4, KCNC2, MRTFA, SEMA3E, PRKCE, PHACTR2, OLFML2B, KCNMB4, EPN2, MT-CYB, RGS7BP, SOX5, CDK14, ADAMTSL3, ATP6V1H, PPP4R4, FAP, GALNT2, BAIAP2L2, CALN1, TESPA1, PCDH17, RANBP17, EPS8L2, CELF2, CRACD, PDE1A, EVI5, BANP, EID1, CAMKK1, TPD52L1, SPEF2, MME, ZFPM2, CADM1, PIP5K1B, NECTIN3, ACO1, SCRG1, CYTH3, NBEAL1, NEBL, TRDMT1, RAB3A, AVEN, SATB2, SLC16A10, RPRM, SORBS2, PPFIA2, RAB26, PID1, PNCK, DOCK4, PLEKHH2, HGF, SLC22A6, AFF2, SETBP1, QRFPR, PIK3R4, MET, NKAIN3, FER1L6, DIXDC1, SLIT1, DAB1, OPRM1, KANSL1L, ANTXR2, CDH7, COL16A1, FAM3C, MDFIC, TCERG1L, HINT1, CALB1, CA10, TMEM117, DOK6, BTBD9, ERC2, RAB3C, PEX5L, MYLIP, UTRN, FRMD3, KCNIP2, STARD13, MYOM2, PHLPP1, NEK11, DCC, CDC14B, PTK7, RIMS2, PPP1R21, ST6GALNAC3, EFR3B, PAPSS2, PCBP3, SLIT2, FHOD3, JAZF1, INPP5F, MAGI2, NALF1, SPOCK1, NOS1AP, NRXN1, STIM1, PKP4, PDZRN3, BMPER, SLC24A3, GALNT10, SLC30A4, XKR6, HHAT, IL1RAPL2, KCNK2, CEP85L, RPS6KA5, SH3GL3, ITGA8, PHLDB2, CSGALNACT1, PLA2G4A, ARHGAP15, NRSN1, TMEM132D, RPS18, TAFA1, P2RX7, KLHL1, BICC1, SNCB, USP33, FGFR1, SLIT3, NR3C2, GALNT17, RYR2, LTBP1, SGPL1, MYRIP, CRH, KCND3, CEND1, SCPEP1, TBC1D32, RBM20, MAPRE2, KCND2, SCG3, CPNE9, ANK3, NACA, SEMA5B, MGAT4C, SGMS1, OVOL2, MED27, DAPK1, ENPEP, KCTD8, SEL1L3, RPL6, CAB39L, CYP46A1, LPP, GAN, HMGCS1, TPD52, CTNNA2, TMEM108, MINDY2, MOXD1, TNFRSF25, UQCRH, LRCH1, ARG2, WWOX, TMEM14A, CPT1C, ABCC8, MAST3, HPCA, PASK, CCDC3, SYT17, IPO5, IMPA1, CEP70, MT-CO3, UPP2, MCTP1, PODXL2, PLS1, EIF4A3, LONRF2, ARHGAP26, CALCRL, NMT2, PDZRN4, MOAP1, FOXN3, ANO6, TYRO3, SLC24A2, COL11A1, STAMBPL1, FMN1, FSTL4, SORBS1, DGKD, ITGA7, CDH2, EPB41L2, TAFA2, DDR2, SGCZ, CTNNAL1, STK39, CLMP, XPO4, ZDHHC2, ALDOA, CEMIP, FHL2, RAB27B, ROR1, HMGN3, SH3RF3, SLC44A5, CEMIP2, PLEKHA7, TMEM196, DNAJC5G, GHR, MBOAT2, CPVL, TOMM7, HIVEP3, GABRA1, PLCB1, EXTL3, SYNJ2, TMEM178B, USP9Y, GRIK2, EXT1, IZUMO3, MYO1D, FBXW8, PTK2B, NDST3, CTDSPL, BACH1, CRIM1, UBE2E3, THSD7A, NKAIN2, COL24A1, NXPH2, MAN1C1, CACHD1, PLEKHA5, TMOD1, SAT1, GPC6, SLC8B1, CADPS2, MAP2K1, TRPC5, RFPL2, PLXDC2, CNTNAP3B, LDHA, GREM2, PRKDC, XYLT1, BARX2, AFDN, CRYBG3, FRMD6, SYNPR, FAM171B, DCDC1, NAP1L3, FOXP1, PCDH9, GLIS1, DPP4, PARVB, SERINC5, CCDC85A, EFNA5, TENM3, PTPRK, CAMK2G, STPG2, GRIA1, TMEM132C, PLPPR1, PRR16, RPLP1, EPHA3, NFIB, NYAP2, PTBP3, ASRGL1, LHFPL3, GABRG3, TRABD2A, CAMK2B, MGAT5, SLC24A4, MT-CO1, NGB, STRBP, ADCY2, GNPTAB, TENM1, PLPP3, ESR1, SLC35F3, CHRM5, GLIS3, SWAP70, PTPRD, FOXP2, ARHGEF10L, CD200, FRYL, UST, SMYD1, AMOTL1, MMP16, GRM3, FHIP1A, DOCK2, NGEF, KAZN, SLC8A1, CTNNA3, C8orf34, SHC3, GAP43, MAST4, UNC5C, NGLY1, NCALD, NPTXR, ZFC3H1, RPL14, TMEM178A, TMEM144, ST6GALNAC5, NAV2, PSRC1, RHOBTB1, LIMCH1, CPNE7, OLFM3, CADPS, GPD2, ACAP3, SH3GL2, ELAVL4, CCK, STK32B, POU6F2, SLC22A10, CPLX2, ASAP1, SRGAP1, PDE9A, ATP2B1, ARHGAP18, SYN3, BACH2, GULP1, TNNT2, CNTN4, EEF1A1, MDGA2, TRIM36, ENOX1, ABLIM1, SNX25, EPHA6, CRYAB, CRYM, EPHA5, MEIS2, HDAC9, RASGRF2, CUX2, ARHGAP20, NMNAT3, GOLM1, GABRA5, SAMD3, IL12RB2, SDK2, HSPB1, RARB, ARB2A, DNAJA1, NWD2, NARS2, RPS15, PLD5, HTR2C, CHN2, SH3D19, GLIPR1, MAP1B, SULF1, DPYS, SLC22A24, MCTP2, PTH2R, SPOCK3, CDK8, PITPNC1, SULF2, NNAT, MMD2, UNC5A, IL26, MOSMO, RANBP2, ARL4A, TXNDC16, CDK19, IL1RAP, SOBP, PBX1, EDA, ABLIM3, SLC22A8, RUNX1, MARCKSL1, LMBRD1, R3HCC1L, ERC1, RPL15, TOX, BCL11B, THEMIS, NRN1, KIF16B, DNAJA4, FAM135B, RASSF3, VWC2L, EXOC4, LIFR, LHFPL6, SLC38A11, RPL24, TTLL7, LIPI, CD63, DACH1, SCOC, AGAP1, ABCC3, GRAMD2B, ITPK1, PDE1C, OAT, TAOK3, APOD, TMTC1, SH3RF1, ATP2C1, IPCEF1, BMERB1, CHGB, KRT17, IFT57, GREB1L, RHOBTB2, PTPRO, IRAG2, CCDC60, COL12A1, GALNT14, BCL11A, COL9A1, PARD3, SLC20A1, KCNIP4, CDH9, KIDINS220, MARCKS, RGMA, SSTR2, MAN1A1, ASAP2, EFHD2, HTR1E, NCOR2, LRRTM4, SEMA3C, SMIM43, CNTN5, ITPR2, MAP2, ARPP21, SMURF1, GFRA1, PCSK2, SEMA5A, DNAH6, NLGN4Y, VWA3A, CRTAC1, HIPK4, GNAO1, RORA, ZNF385D, TSHZ3, B3GALT2, CUX1, IL3RA, LRTM1, ARAP2, FLRT2, RPL3, CBLN2, FILIP1, SEC24D, CAMK2D, ZNF589, LRRN3, FRMD5, COL19A1, RPS20, GRM7, STMN1, ADAMTSL1, PDE4A, ARHGAP29, ALDH1A1, NBEA, ZEB1, OXR1, PRKCB, PHACTR1, LGR5, HOMER1, KIF13A, THUMPD2, RPS4X, STX1A, LRRK1, ZNF804A, KCNQ3, CALD1, DCLK2, PRELID2, NECTIN2, SNTG1, PCSK6, MTBP, LARGE1, CLU, SNAP25, DGKB, RPL13A, KCNN2, NAALAD2, CHRNA7, ZNF704, TJP1, CD163L1, TRAK1, ACER2, ADAMTS17, HLA-C, SCN1B, POSTN, CADM2, IQCJ-SCHIP1, LUZP2, TANC2, ADAMTS19, NIPSNAP3B, PRKG1, CCDC91, RPL7, B3GLCT, MGST1, TRPC4, LGALS1, USP39, EDIL3, BRINP3, LNPEP, MAN2A1, PDZD2, ASIC2, SYT1, KCNH7, RPS25, HIBCH, GRM5, BRI3BP, ANO4, TRMT9B, FGD4, SHROOM3, OLFM1, PDLIM5, HPCAL1, TLE4, TTLL11, CNTNAP2, ADGRL2, GALNT13, RETREG1, ELOVL7, MITF, SEMA3A, ATF7IP2, RPH3A, RAP1GAP, LAMA2, PDE6B, NEFM, GRM4, KIF26B, LRP8, TMSB4X, TBL1X, GRIK1, FNBP1L, PLEKHG1, RPL31, KHDRBS2, GRIN1, SMAP1, STXBP5, DYNLL1, TLL1, ARPP19, ASPH, GALNTL6, LAMP5, GRIP1, PILRB, RRAS2, NETO2, OGA, MBP, SEC16B, B4GALNT3, RPL4, PEBP1, TNIK, FMNL2, FIGN, RFX3, RPL10, FAM241A, ANGPTL1, OSBPL3, RNF220, GRM8, PELI2, RBMS3, LCORL, ZNF385B, TNFRSF19, ARHGAP44, ENTPD3, RTRAF, LINGO2, RAB11FIP4, CABLES1, ST8SIA5, MAP3K8, SLC12A8, BCAR3, GBE1, PLCH1, NR4A2, RPS3, NETO1, TPMT, PRKCA, ALDH1A2, PRUNE2, DPP6, NTNG1, SRGAP3, HYDIN, GNG7, ADAM22, GAB1, CD36, ANKMY2, CD53, ETV5, ALCAM, CRIP2, HSP90AA1, NLGN1, DLG2, GPR155, BICD1, ZEB2, CHI3L1, ERCC4, CDH10, CERS6, KCNT2, PDGFD, UNC5D, INPP4B, OCA2, SNRPN, GABRG1, KLHL5, SORCS2, GAPDH, PDE7A, HS3ST2, SLC26A4, MTHFD2L, PELI1, KCNIP1, CREG2, NREP, VWC2, MAGI1, SPON1, ART3, AOPEP, CCNI, FCHSD2, FAR2, GALNT7, KIAA2012, SSBP2, FBN1, BTBD3, SEZ6L, SCD5, CHST11, ARFGEF3, MYO10, SORCS3, RIMS1, CNTNAP5, MT-CO2, RASGRP1, CDC14A, DKK3, ITGA11, CHRM3, CNTNAP4, MID1, RPL23, TRERF1, ARHGAP22, GABRA3, SPAG16, FSHR, SNTB2, PRKAG2, CDH22, PTCHD4, LDLRAD3, ARNT2, DIAPH3, SLC7A5, MT-ND4, WSB1, DIAPH2, CDK18, CLDN11, MAMDC2, SHISA9, EPB41L4A, NPTX1, KCNAB1, ATP10A, ERBB4, TMSB10, INTS10, RPL23A, DPP10, L3MBTL4, ATP8B1, CTNNB1, DPF3, ACVR1C, DPY19L3, RPL10A, ANKRD30B, VSNL1, RPS6, ADCY8, GPAT3, RAP1GAP2, FRMPD4, SDK1, LOXL2, LMO3, HS6ST3, GRIA3, GALNT18, AGBL4, CSMD2, PCDH15, NPAS3, KCTD16, ARMH4, FAT3, DMD, CACNG3, PTPRG, KIAA1958, ADAMTS16, SYNRG, ROBO3, GLUL, CDR2, LAMA4, SGK1, TUBB2A, PCDH7, ACTN2, ACTN4, CTBP2, PAPSS1, PDE3B, SPHKAP, PTPRR, HOPX, MED12L, KCNT1, TESC, GPR137C, GAS7, CELF5, CCN1, FSTL5, VAT1L, NECAB1, GMDS, ATRNL1, GPR63, GRIK3, THSD7B, HIP1, LRRC39, RCAN2, SNCA, ZNF804B, MORF4L1, MSMO1, GUCY1A2, SLC35F1, MGLL, CDH6, DGKH, CNTN6, FRAS1, GPATCH2, ITM2C, NPFFR2, ILDR2, PRMT2, NACA2, ITM2B, SYNDIG1, RALYL, S100PBP, TEX30, CDH12, PAK5, DESI2, RNF130, RAB31, OSBPL10, AK5, NRG1, SUSD4, UBE2QL1, ECM1, GSG1L, ITPKA, USP6NL, MKX, KLHL32, PLCL1, EFR3A, CNGB1, CLMN, XKR4, TRPS1, ULK3, TMEM233, RAB8B, LY6H, ITGB8, COL22A1, KIAA1671, GNAL, PCDH11X, NTNG2, VSTM2A, PLOD2, KIAA0319, CACNA1E, HPSE2, MLIP, GARNL3, TCEAL7, RPS6KA2, CNTN3, ITPR1, KLF12, RALGPS2, ATE1, GRIN3A, COL5A2, THTPA, MACROD2, LRRC4C, MYLK, TMTC4, GRID2, CAPS2, TRPC3, NCKAP5, PTPRM, SEMA6D, LRP1B, ZBTB7C, PTPRN2, TSPAN7, IGSF10, MAML3, SMAD3, DDRGK1, ANO3, DIRAS2, ETV1, CPNE5, ADGRB3, CDH11, GNB4, ADAM12, CDHR3, CPE, EFNB2, CHRM2, ADCY1, COL21A1, EPHA7, LRMDA, NELL1, TLK1, SNTB1, CLTCL1, AFF3, ELAVL2, ENC1, HCRTR2, TRPM3, RPL12, CPED1, GRM1, NFIA, RPL32, LRRC1, TAFA5, B3GAT2, PKIA, B3GAT1, RUNX1T1, SIPA1L1, ATP2C2, NAP1L5, TSPAN13, PLPP4, MPP7, UGP2, CRABP1, MYO16, SIK2, HSPA6, ROBO1, RASGEF1C, RYR3, RAPGEF4, TSPAN5, DCHS2, CEP43, BMAL2, RPL19, MRAP2, TRHDE, PCP4, CDH13, SASH1, COMMD2, SYNPO2, PTPRT, CNTNAP3, ERG, LRATD1, STT3B, ATOSA, GRIA4, SLC12A2, SCG2, SRGAP2, ARL15, LIPA, GPC5, PPARGC1A, BCL2, ADTRP, CDH20, TMEFF2, PPFIBP1, SEMA3D, ZFHX2, STMN2, TIAM1, LHFPL2, MCC, OSBPL9, SAMD4A, ERAP1, FAM110B, PLAGL1, ASTN2, RORB, LGI1, SLC5A8, SORCS1, PCED1B, GRB14, TRPM4, GRK3, NRP1, VGLL4, BAIAP2, NEFL, TUBA1B, AKAP13, ITGAL, TEX2, PTMA, ANTXR1, SLC39A11, PDE2A

Column: 41467_2020_17876_MOESM6_ESM.xlsx-Data_3-Unnamed_41
Caption: We sequenced the transcriptomic profiles of 10,706 nuclei and 594**3**  Supplementary Data 3
Genes (1079): PBX1, TSHZ2, UST, PTMA, RAMP1, CUX1, PRR16, STXBP5, OLFM1, LRRC39, NLGN1, KCNIP1, RPL13, CHST11, GRIA2, HAPLN1, SCN9A, SLC4A10, MAGI3, HCN1, SCN7A, SSTR2, ADAMTS6, CACNA2D3, WLS, MYH10, ARPP21, MGAT5, ITGB8, TAC3, TOX3, SPATS2L, FAM78B, AP1S2, ECM1, CRH, KIRREL3, MROH1, TIMP3, ZBTB16, NR3C2, EXT1, ALDH2, PDZRN3, WWOX, HOOK2, PCDH17, HECW2, COL15A1, ARHGAP24, PRKCE, NBL1, PKNOX2, ZNF428, DMD, SGCZ, CPNE6, TBL1X, GALNT17, PRXL2A, SDK2, PLXNA4, KCNC2, FEZ2, PCP4, PDE4B, NETO2, DIAPH2, OPHN1, DGKB, ST8SIA1, VPS13D, RUNX1T1, NELL1, LRRC3B, PDGFC, LRP8, PCDH9, CDK14, NACC2, GRIA4, GRM5, EYS, PHACTR2, COL16A1, SHISA9, ANKRD30BL, PRKD1, ATP6AP2, KLHL29, GLRA2, DDR2, EPHA6, ENOX2, HTR1E, UBE2E2, SULF1, TAFA4, ATP11C, PTPRS, TSHZ3, GNAI1, SYN3, KIF26B, NR2F1, ADCY1, SLC9A9, EPHB1, PDE10A, REPS1, DLG1, AFF1, CNTN6, ADAM22, TOX, PLD5, ENTPD3, IL1RAPL1, PDE4DIP, SCAI, CDH18, RPP38, ZDHHC14, GRM8, GLT8D2, ABRACL, FANCL, RBFOX1, CTNNA2, SIPA1L1, GABRG2, TMSB4X, LRP1B, KIT, HSPA8, TRMT9B, VWC2L, TCIM, MGAT4C, MTUS2, NPAS3, LINGO2, GRIP1, DAB1, KCNH1, SLC6A11, HS3ST1, FRMPD4, SPOCK3, LPP, VRK1, GPHN, LRRTM4, CADM2, ESRRG, PDP1, SORCS3, IL1RAPL2, RGMB, RGS8, BACH1, MAPK4, NIN, COL5A3, TRPC5, ACHE, PARD3B, LRRFIP1, FMN1, ANKFN1, RBFOX3, AEBP2, FAM20C, FBLN7, KCTD16, KLHL5, FAM171A1, LRTM1, GRK3, TIAM2, SYNDIG1, GPC5, SPOPL, ATP2B1, EDIL3, ADCY8, FRMD5, HMBOX1, SNTG1, JAK1, FAM133A, CRHBP, PCDH15, VAV3, TNR, SERPINF1, SLC24A3, SORL1, SCUBE2, TEAD1, UBASH3B, CLU, CDH7, MANBA, GRM7, PLCE1, LDB2, B3GALT2, MAML2, SLIT2, ETV6, CTNNAL1, JAM2, RGS6, CCDC184, THSD7B, GALNTL6, SLC41A2, PTPRM, MCTP1, SLC8A1, ASPH, SYT1, RGS17, GABBR2, SPHKAP, USP31, PDGFD, ADGRL2, TAFA2, PLAGL1, PKP2, ATP6V0E2, KCNIP4, PCLO, GHR, HPSE2, CELF4, CSAD, GABRB2, ZMAT4, OSBPL10, RGS2, TMEM132D, CA3, ADAMTSL1, PLCH1, CD59, MRRF, ROBO1, FAM174A, CNTNAP4, LRRC7, PDE7B, RIMS2, RIMBP2, KMO, SLC2A13, CNTNAP2, HDHD3, MEGF11, GUCY1A1, SEMA5A, ELN, THRB, NETO1, EPS8, AFF2, PHYHIPL, SEL1L3, KCTD8, LRRTM3, RASGRP1, RERG, LAMB1, CACNA1A, KANK1, NDST3, SMYD2, LDLRAD3, ATXN7L1, PRKG1, YJEFN3, CD99L2, ZNF124, TBC1D5, LIFR, TP53I11, HPCA, PPFIA2, CYCS, RNF213, CRB1, COL5A2, NEBL, PEG10, PDE1A, MGST2, CHST15, TIAM1, PRKAG2, SNCA, WDPCP, TMEFF2, ADAMTS19, SLC27A6, RPH3A, RBMS1, GHITM, PCDH11Y, CACNG8, CA8, CPLX3, EYA4, DNER, DOCK11, SCRG1, DPP6, IGFBP5, NPPC, JARID2, TSPAN5, PLPP4, SDK1, SLCO5A1, IQGAP2, NRG1, INPP4B, VIP, RARB, EEF2K, CCDC85A, EEPD1, ZNF536, TSC22D1, FREM1, COLQ, PRKCA, FAR2, CHL1, PPP1R16B, NEFL, SOX6, NMBR, SORBS1, COL4A1, IFI6, SLC4A4, ATP5MC1, HLA-B, TASOR2, HIVEP3, SVOP, SLC35F4, DACH2, EIF4G2, NMNAT3, PIK3R1, PLS1, MPPED1, SEC14L1, SUPT3H, HSD17B4, FIGN, FGF12, PACRG, FAT1, PTHLH, GAP43, CORO6, TMTC2, EPB41, CTXND1, HLF, DSCAM, HLA-C, RGS7, CDHR3, EPHA7, MEF2C, TCF12, TENM1, IL1RAP, OXR1, GRIA1, MYO1B, DPY19L1, PGRMC1, MSI2, FGF13, EFR3B, NCKAP5, SRGAP1, PPP1R2, CTNNA3, HTR4, GULP1, FRMD3, PHF14, SLC7A14, ST6GAL2, RYR2, MXD4, ITGA8, ANKRD44, TDRD3, DUSP10, LAMA3, ADRA1B, RIPOR2, NFIA, CACNA1E, PTPRB, SH3GL2, SLCO3A1, RBMS3, CNTNAP5, TM7SF2, CDC73, RORA, METAP1D, CKB, LEPROTL1, CNTNAP3B, SRRM4, PLCB4, CHRNA7, TXK, CTSL, NCOA3, ADAMTSL3, IGSF11, PAWR, STXBP6, TUBB2B, GPM6A, ABI1, PIP5K1B, PDE3A, TRIO, PREX2, FRAS1, ZNF462, LRRC4C, DNAJC21, LTBP1, PTPRE, SUSD4, COL19A1, EPHA3, CLEC16A, FGFR2, REV3L, TMEM163, PCDH11X, TMEM164, ABCB5, NFIB, DECR1, GABRA2, VWC2, DLX1, ADARB1, TMEM233, PDLIM5, GRIK4, KIRREL1, MTSS1, CDH12, SASH1, DAPK1, HPCAL1, HLA-A, CD24, MDGA2, PPFIBP1, SERPINI1, NYAP2, NREP, SRSF7, ST8SIA4, PTPRG, KCND3, SAMD12, PKD2, SETBP1, KIFC3, NPNT, UNC5B, GALNT13, PCSK5, SMIM43, AJAP1, NRG3, VCAN, FHOD3, MAP3K5, SEMA6D, KHDRBS2, RPLP0, MTMR7, SYT10, PLCL1, GNG4, CRIM1, KCNS3, GAS7, NTNG1, DPF3, PCSK2, KCNAB3, LDLRAD4, GPR63, EMID1, RIN2, NRXN3, DTNA, ARHGEF28, MYO5B, GRIK3, NR3C1, RIMS1, BICC1, CYTH3, LCORL, TRPM3, MAGI2, OPCML, ADD3, MOB3B, B3GLCT, RYR1, CDH4, LIN7A, FHIT, SEMA3C, TMEM35A, ZFPM2, NR2F2, SYT17, FUT9, RGS16, RYR3, HIF3A, GALNT14, ANKRD29, AK5, TEX2, NECAB2, IDH3A, PTGFR, CACNA1B, SND1, ASIC4, ASTN2, BTBD3, OSBPL3, NDNF, NAP1L3, CDH20, CCBE1, ARG2, PDE1C, THSD7A, B4GALT6, ARHGAP6, FAM3C, NBEA, FBN2, BCKDHB, SVIL, CA2, KCNT2, SLITRK5, ENOX1, COL25A1, ANKRD55, TOX2, EML6, DOCK2, KCNC1, RASAL2, COG5, TMEM132B, SAMD5, CACNG3, IL18, TERF2IP, LUZP2, PDE8B, HECW1, ARHGAP29, CDH2, FAM13C, CDH13, RPS19, ST6GALNAC5, GPR158, ETV1, PRICKLE2, ADRA1A, PEX5L, KCTD13, CLVS1, GSG1L, R3HDM1, TRPC6, PLS3, DNAH14, ANK1, TMEM132C, SNCG, LANCL1, KCND2, HOMER2, SPARCL1, FGF14, CHCHD6, SIDT1, APLP2, PTPRO, PAN3, FAT3, CCK, NKAIN3, DLGAP1, PPARGC1A, KAZN, HDAC9, ITM2C, ZNF292, CAMK2D, CHRM3, RALYL, EPB41L2, DPP10, SNCAIP, OPRM1, KCNH7, FAM110B, ANKRD30B, REDIC1, CCSER1, ADARB2, SLITRK4, KIAA1958, RPS6KA2, COBL, CSMD1, SMYD3, PRKG2, TAC1, DOK5, CCNI, COL21A1, AFF3, SEZ6L, SIRPA, PRELID2, CBLN4, RHD, RGS5, SV2C, ADGRA1, PIGN, SFMBT2, MACROD1, KCNB2, GABRA1, TENM2, ADAM12, SYN2, PPIP5K2, GRIN2A, KLF12, ETFDH, TRHDE, PNOC, GOT1, ZNF704, RAPGEF5, BRINP1, CDO1, HMGN2, SLC26A4, NRIP3, MPDZ, TTC39C, CHRM2, POLE4, TMTC1, RELN, CALB2, SOX13, FAM135B, RELL2, LHX6, CSGALNACT1, BCL11B, NKAIN2, KCNQ3, RGS12, SLIT1, GSTK1, MARCKSL1, HS3ST5, GRIP2, GREB1L, NCAM1, GAS2, ANKRD6, CNTNAP3, CA1, RHOBTB3, PPM1E, NOS1, CSMD3, CDK8, TMEM178A, COL4A2, LBH, COL11A1, SPOCK2, CDH6, BAIAP2L2, SNRPN, CAMK1D, SSX2IP, FLRT2, JAM3, ARHGAP31, PTN, ELFN2, CST3, CALN1, KCNQ1, PRKCB, RBM17, ANO1, TENM3, KIZ, FAM81A, PCBP3, MAGI1, ELMO1, TMEM255A, FBXL7, PMEPA1, NCAM2, ACOT11, CR1L, CXCL14, FSTL4, DCC, B3GAT1, DKK3, XYLT1, UBE2QL1, PDZD2, BAIAP2L1, RAB3C, PLEKHA1, SCN3B, ELAVL2, WIPF3, BMP6, ALCAM, GABRD, PLPPR1, CAMK4, CDK6, TLK1, EPHB6, KCNAB1, ERBB4, CRTAC1, ANKH, GRIK2, HUNK, TRPC4, CPLX2, SFRP1, NELL2, LARGE1, GALNT18, ZNF804A, ANXA8L1, QKI, TIPE3, CADPS, NEGR1, NMU, CYFIP2, CLMP, TPST2, POU6F2, STARD13, SH3RF3, ERC2, ARID1B, GRM1, KCNMB4, FLT3, CNR1, LHFPL6, LHFPL3, CPNE8, SUSD5, SLC6A1, RASSF8, CACNB4, LAMP5, RGS4, FABP5, STIM1, GOLIM4, MYO16, ULK3, MGLL, MAN1A1, NPTXR, NXPH1, SAT1, ALK, PLOD2, WIF1, GABRG3, RNF144B, MT-CO1, FRMD4A, COXFA4, PCDH7, OLFM3, DOCK10, EXOSC10, GNG2, SORBS2, NFIX, KCNH5, TSPAN9, SLC22A3, NPY1R, PTPRZ1, PLXNA2, CTNND2, TACR1, TRPC3, GRIN3A, UNC13C, COL12A1, CAMKV, IQCJ-SCHIP1, SFXN5, RAD21, OPRD1, KCNJ3, NOS1AP, PLEKHO1, PRNP, RBP4, XPC, SEZ6, KCNQ5, SKP1, DOCK9, TAOK3, WWP1, PTCHD4, EEF1A1, PPP1R1C, AUTS2, CHST9, NPAS1, LRRN3, SLC4A8, MICAL2, ARHGAP20, KITLG, MTUS1, VPS45, SCOC, FMNL2, ID2, HDDC2, GABRG1, C8orf34, SSBP2, CRACD, PLK2, PPARG, EGFL6, ARHGAP21, ARX, ROR2, RNF150, CDC42BPA, POU2F1, CDH9, ADAMTS17, MAP2K1, TTC28, MYRFL, COL9A1, GLYATL2, ATP8A2, ELL2, GRIK1, ABTB3, CDH8, TSPAN7, XKR4, LRRFIP2, SLC24A2, DOK6, SOX5, HTRA1, BLTP1, PTPRT, HSP90AA1, B2M, ABI3BP, PDSS1, CA13, SST, RAB3IP, L3MBTL4, MICU1, CNTN3, GRID1, COL4A3, FRY, LRFN2, ZBTB20, MMD2, LUZP1, PRSS23, POLA1, ANKRD28, OSBPL6, ARHGAP18, CA4, PAM, NXPH2, ANKS1A, PTPRR, NSG2, CUX2, SLC35F1, KIAA1217, UGP2, NRXN1, FLRT3, SKIC8, YIPF3, HIVEP1, TENM4, DLGAP2, PTPN13, RAB3B, LRP12, BTBD8, SGCD, UNC5D, FAM107A, SCG2, CACNA2D1, SORCS1, CPLX1, SYNPR, SPOCK1, COBLL1, SHISA6, CDCA7, PLCB1, SMOC1, AMN1, MCC, GRID2, CSMD2, CREG2, EVL, DGKD, CCNG2, CALB1, MBNL2, PCP4L1, CNTN4, ARL4C, DRP2, HS3ST2, PLEKHH2, FAIM2, ADGRB1, ZBTB7C, SH3GL3, HTR2C, HRH1, BRINP3, KIF21A, RASGRF2, CDH10, EPHB2, TRPS1, TTLL7, RUNX2, CLSTN2, DSCAML1, GPC6, ZNF385D, SGK1, ELMOD1, FAT4, CHRNA2, FARP1, IGF1, PID1, KCNN2, CHSY3, LMO3, MAML3, GAD2, PLCXD3, AGBL4, SEMA6A, CIT, GPR149, ROBO2, STMN4, SCN1A, FSTL5, TMEM108, LIMCH1, TMEM131L, SVEP1, ARHGAP15, PROX1, ROR1, NMT2, NAV1, GRIA3, MRE11, OCA2, ZNF804B, HCRTR2, SOBP, EGFR, RSPO2, CADM1, UNC5C, MACROD2, CEMIP, LSAMP, NTM, ITGB5, SGMS1, NQO2, PKP4, CNTN5, MMP16, EXTL2, TLE2, HSBP1, CBR3, BRINP2, TLN2, PVALB, PPP2R2B, PCDH8, FASTKD1, PTGDS, ANGPT1, ATRNL1, TPD52L1, NCOA2, ABCC1, NIPAL3, EPHA5, BCL11A, MDH1
